Paper: PMC7413421
Source: Rummagene, which extracts columns of genes from supplementary tables. Genes are given as human symbols even where the study used another organism, and not in the table's order.

Column: pone.0237222.s002.xlsx-Samples_Report_for_NormalizedSp-Alternate_ID
Caption: 5.7-fold, respectively, granzyme B (GZMB; 800-fold), and matrix metalloproteinase 1 (MMP1; 2.4-fold) (Table 1, **S2 Table**)  (XLSX)  Click here for additional data file
Genes (575): A2M, ABHD14B, ACTA1, ACTB, ACTN1, ACTN4, ACY1, ACYP1, ADA, ADAM10, ADGRG6, ADH5, ADI1, ADK, ADM, ADPRS, AFP, AGA, AGRN, AHCY, AKAP12, AKR1A1, AKR1C3, ALB, ALCAM, ALDH1A1, ALDOA, ALYREF, ANG, ANP32A, ANP32B, ANPEP, ANXA1, ANXA2, APEH, APEX1, APLP1, APLP2, APOE, APP, ARFIP2, ARG1, ARHGDIA, ARHGEF1, ARSA, ARSB, ATIC, ATOX1, ATP6AP1, ATRN, AUTS2, AXL, AZGP1, B2M, B4GAT1, BASP1, BCAM, BCHE, BCLAF1, BKGD, BLMH, BTD, C1QBP, C1R, C1S, C3, CA2, CADM4, CALM3, CALML5, CALR, CALU, CANT1, CANX, CAPG, CASP14, CAST, CBR1, CBX1, CCDC178, CCN1, CD44, CD59, CD82, CD99L2, CDCA5, CDCP1, CDV3, CFAP74, CFB, CFL1, CGAS, CGREF1, CHD3, CILP2, CKMT1A, CLIC1, CLN5, CLSTN1, CLSTN3, CLU, CMBL, CMPK1, CNDP2, CNPY2, CNTN2, COCH, COL18A1, COL6A1, COL6A3, COTL1, CREG1, CRYZ, CST3, CSTA, CSTB, CTBS, CTSA, CTSB, CTSC, CTSD, CTSL, CTSS, CTSV, CTSZ, CUL9, CUTA, CX3CL1, CYCS, DAG1, DBI, DCBLD1, DCBLD2, DCD, DDAH1, DDAH2, DDB1, DDR1, DDT, DDX21, DENND4C, DLD, DNAH7, DNASE2, DNPEP, DPP3, DPP7, DSC1, DSC2, DSG1, DSG2, DSP, DUT, DYNC2H1, ECE1, EEF1A2, EEF1G, EFNB2, EGFR, EIF1AX, EIF2S2, EIF5A, EIF6, EML1, ENO1, ENO2, ENOPH1, EPDR1, EPHB4, ERAP1, ERAP2, ERP29, ESD, EXTL2, EZR, F10, FABP5, FAH, FAM3C, FDPS, FGFR1, FH, FKBP1A, FKBP2, FKBP9, FLNA, FLNB, FSCN1, FTH1, FTL, FUCA1, FUCA2, FURIN, FXYD6, GALNS, GALNT1, GALNT7, GAPDH, GAS6, GCC2, GDI1, GDI2, GFUS, GGCT, GGH, GGT1, GLB1, GLO1, GLOD4, GLRX, GLUD1, GM2A, GNPDA1, GNS, GOLM1, GOT1, GOT2, GPC1, GPI, GRN, GSN, GSR, GSS, GSTO1, GSTP1, GUSB, GZMB, H2AC12, H2BC21, H3-3A, H4C1, HAGH, HAPLN3, HDGF, HEATR1, HEBP2, HELB, HEXA, HEXB, HLA-A, HLA-B, HMGA1, HMGB1, HMGB2, HNRNPA2B1, HNRNPU, HPRT1, HSP90AB1, HSPA13, HSPA1B, HSPA4, HSPA5, HSPA8, HSPD1, HSPE1, HSPG2, HSPH1, HYI, ICAM1, ICAM5, ICOSLG, IDH1, IDS, IDUA, IFT25, IGF2R, IGFBP6, IGFBP7, IL6ST, IMPA1, IRF2, ISG15, ISYNA1, ITGA2, ITGA6, ITGB1, ITGB4, JUP, KITLG, KRT1, KRT10, KRT13, KRT14, KRT15, KRT16, KRT17, KRT18, KRT2, KRT5, KRT6A, KRT6B, KRT77, KRT78, KRT8, KRT9, L1CAM, LAMA5, LAMB1, LAMC1, LAMP1, LAMP2, LAP3, LDHA, LDHB, LDLR, LFNG, LGALS1, LGALS3, LGALS3BP, LGMN, LIF, LMAN2, LMNA, LMNB1, LMNB2, LNPEP, LRP8, LRRFIP1, LTA4H, LTF, LUM, MAGOHB, MAN2B2, MANBA, MANEAL, MANF, MAP4, MAT2A, MAT2B, MBTPS1, MCAM, MDH1, MDH2, MDK, ME1, MELTF, MET, MIF, MLEC, MMP1, MMP9, MPRIP, MSN, MVP, MYDGF, MYH14, MYH9, MYL6, MYOF, NACA, NAGA, NAGLU, NASP, NAXE, NBEAL2, NEDD8, NENF, NEO1, NEU1, NIF3L1, NIN, NIT2, NLN, NME1, NME2, NPC2, NPEPPS, NPM1, NPNT, NQO2, NRCAM, NRP1, NT5E, NUCB1, NUCLEOLIN, NUTF2, P4HB, PA2G4, PAM, PAPPA, PARK7, PCBD1, PCDH1, PCLO, PCNA, PCP4, PCSK9, PDCD6IP, PDIA3, PDIA4, PDXK, PEBP1, PEPD, PFAS, PFN1, PGAM1, PGD, PGK1, PGLS, PHPT1, PIMREG, PKM, PLA2G15, PLBD1, PLBD2, PLEC, PLOD1, PLOD3, PLPBP, PLXNA1, PLXNB2, PNP, PNPO, POFUT1, PPIA, PPIB, PPIC, PPIL1, PPIL3, PPT1, PRCP, PRDX1, PRDX6, PRKCSH, PROB1, PROCR, PROS1, PSAP, PSAT1, PSG9, PSMA1, PSMA2, PSMA3, PSMA4, PSMA5, PSMA6, PSMA7, PSMB1, PSMB2, PSMB3, PSMB4, PSMB5, PSMB6, PSMB7, PSMB8, PSMB9, PSME1, PSPH, PTGDS, PTK7, PTMA, PTPA, PTPRF, PTPRG, PTPRJ, PTPRK, PTPRS, PTPRU, PVR, PYCARD, PYGL, QPRT, QSOX1, RAB11B, RABIF, RACK1, RAD23B, RAN, RASAL1, RBBP4, RBM8A, RCC2, RCN1, RNASET2, RNPEP, RPGRIP1L, RPL10A, RPL12, S100A11, S100A13, S100A4, S100A6, S100A8, S100A9, SAFB, SDC4, SDF4, SECTM1, SEMA3C, SEMA4B, SEMA4D, SERPINA1, SERPINA6, SERPINB1, SERPINB12, SERPINB6, SERPINB9, SERPINC1, SERPINE1, SERPINE2, SERPINF1, SERPINH1, SET, SEZ6L2, SFN, SGSH, SH3BGRL, SH3BGRL3, SHISA5, SIAE, SIRPB1, SKP1, SLC3A2, SMC1B, SMPDL3A, SOD1, SOD2, SPATA7, SPINT1, SPINT2, SPP1, SRGN, SSBP1, STMN1, SUB1, SUMO1, SYNE1, TALDO1, TARS1, TBCA, TFRC, THOP1, TIMP1, TIMP2, TKT, TMEM132A, TMPO, TMSB10, TMSB4X, TNFRSF12A, TNFRSF1A, TPI1, TPM1, TPM3, TPM4, TPP1, TPT1, TSN, TSNAX, TTLL6, TTN, TWF2, TXN, TXNDC12, TXNDC17, TXNRD1, UBA52, UBE2I, UGP2, ULBP2, VASN, VCL, VCP, VEGFA, VGF, VIM, WDR1, WDR87, YWHAB, YWHAE, YWHAG, YWHAH, YWHAQ, YWHAZ, ZDHHC3

Column: pone.0237222.s002.xlsx-Up_M-Alternate_ID
Caption: 5.7-fold, respectively, granzyme B (GZMB; 800-fold), and matrix metalloproteinase 1 (MMP1; 2.4-fold) (Table 1, **S2 Table**)  (XLSX)  Click here for additional data file
Genes (20): ALCAM, ANPEP, CCN1, CTSL, GZMB, HSPG2, L1CAM, LDLR, LNPEP, LRP8, MMP1, NPNT, PCDH1, PNP, PSMA1, S100A13, SDC4, SERPINA6, SRGN, TFRC

Column: pone.0237222.s002.xlsx-Up_E-Alternate_ID
Caption: 5.7-fold, respectively, granzyme B (GZMB; 800-fold), and matrix metalloproteinase 1 (MMP1; 2.4-fold) (Table 1, **S2 Table**)  (XLSX)  Click here for additional data file
Genes (16): AGRN, ALDH1A1, APOE, BCHE, C1S, GSTP1, H4C1, HEXA, NAGLU, NRCAM, NRP1, S100A4, SERPINE1, SERPINF1, SPP1, TPP1
